Paper: PMC2846640
Source: Rummagene, which extracts columns of genes from supplementary tables. Genes are given as human symbols even where the study used another organism, and not in the table's order.

Column: v1.xml-Table_1-Gene_s
Genes (7): APC, BMPR1A, GREM1, MUTYH, PTEN, SMAD4, STK11
